Paper: PMC11240748
Source: Rummagene, which extracts columns of genes from supplementary tables. Genes are given as human symbols even where the study used another organism, and not in the table's order.

Column: cancers-16-02356.nxml-Table_1-Gene
Genes (6): F3, TFPI, F5, F8, F13A1, THBD
